Paper: PMC10011423 (part 1 of 7)
Gene lists read by software from the paper's tables and supplementary files (Rummagene). Names were converted to human gene symbols, whatever the organism studied; row order is not kept.

Column: 42003_2023_4623_MOESM4_ESM.xlsx-Differential_Expression-Proliferative_vs_non-proliferative_cytotrophoblast_differential_expression_results
Caption: expression between technical replicates was tested via the two-tailed Spearman correlation test within Samples **1**  Supplementary Data 1
Genes (1061): AAK1, ABCA1, ABHD5, ABHD8, ACAA1, ACADVL, ACAT2, ACBD3, ACSS1, ACTB, ACTG1, ACTN4, ADAMTS6, ADAMTSL4, ADGRG1, ADHFE1, ADIPOR1, ADRB1, AK3, AKAP9, AKIRIN1, AKR7A2, AKT1S1, ALAS1, AMFR, AMOT, ANLN, ANO6, ANXA11, ANXA2, ANXA3, ANXA5, ANXA6, ANXA8, AP2A1, AP2A2, APLP2, APMAP, APP, ARF5, ARF6, ARG2, ARGLU1, ARHGDIB, ARID3A, ARID5B, ARL4A, ARL5A, ARL8B, ARMCX3, ARPC1B, ARPC2, ARPC5, ARPC5L, ARRDC3, ASF1B, ASH1L, ATAD1, ATF3, ATG9B, ATP10D, ATP1B3, ATP2B1, ATP5F1A, ATP5F1C, ATP5F1D, ATP5IF1, ATP5MC2, ATP5MC3, ATP5MF, ATP5MG, ATP5MJ, ATP5PB, ATP5PO, ATP6AP1, ATP6AP2, ATP6V0B, ATP6V0C, ATP6V0D1, ATP6V1C2, AURKA, AURKB, AZIN1, B2M, B3GNT5, B4GALT1, BACE2, BAG1, BASP1, BCAM, BCORL1, BEX3, BGN, BHLHE40, BIRC5, BLOC1S4, BMP7, BNIP3L, BPGM, BRD4, BRD7, BRI3, BRWD1, BSG, BTF3, BTG1, BTG3, BUB3, BZW2, C18orf32, C1GALT1, C1QA, C1QBP, C1orf115, C1orf56, C6orf62, C9orf72, CACUL1, CACYBP, CALD1, CALM2, CALR, CALU, CAMK2G, CANX, CAPZA1, CARHSP1, CAST, CAVIN1, CBX4, CCDC186, CCDC34, CCDC80, CCN1, CCNA2, CCNB1, CCNB2, CCND3, CCNDBP1, CCNI, CCT5, CD164, CD46, CD47, CD55, CD9, CDC20, CDC42, CDC42SE1, CDC50A, CDC6, CDCA3, CDCA4, CDCA5, CDCA8, CDH1, CDIPT, CDK1, CDK6, CDKN1C, CDKN3, CDV3, CDYL, CEBPA, CEBPB, CEBPD, CEMIP2, CENPF, CENPK, CENPM, CENPN, CENPU, CENPW, CGA, CHCHD2, CHD2, CHMP4B, CHPF, CITED2, CKAP2, CKLF, CKS1B, CKS2, CLIC1, CLIC3, CLIP1, CLN3, CLSPN, CLTA, CLTB, CLTC, CMTM8, CNBP, CNOT6L, COBLL1, COL21A1, COL4A2, COLEC12, COX5A, COXFA4, CPM, CREB3L2, CREG1, CRIM1, CRYBG1, CSF3R, CSNK1A1, CSRP2, CST3, CTNNB1, CTNND1, CTSA, CTSB, CTSD, CTSF, CTSL, CTTN, CUX1, CYB5A, CYB5R1, CYB5R3, CYC1, CYP11A1, CYP19A1, DAB2, DACT2, DAG1, DAP, DBI, DDB1, DDX17, DDX39A, DDX3X, DEPDC1, DEPP1, DHFR, DHX36, DIAPH2, DIAPH3, DLG5, DNAJB9, DNAJC3, DNAJC9, DNMT1, DOCK8, DPP7, DR1, DSC2, DSP, DTYMK, DUSP1, DUSP5, DUSP9, DUT, DVL3, DYNC1H1, DYNLL1, DYNLL2, DYNLT1, ECH1, EEF1A1, EEF1B2, EEF1D, EEF1G, EFHD1, EGFR, EHD1, EI24, EID1, EIF2AK1, EIF3A, EIF3F, EIF3L, EIF4A1, EIF4G2, EIF5A, ELF3, EMC10, EML4, ENO1, EPAS1, EPB41L3, EPHB4, EPS8L1, EPS8L2, ERH, ERRFI1, ERVFRD-1, ERVH48-1, ERVV-1, ERVV-2, ERVW-1, ESRRA, ESRRG, ETF1, EVI5, EXOSC8, EXTL2, EZR, F5, FAAP20, FABP5, FAM120AOS, FAM13A, FAM174C, FAM234A, FAM50A, FAM89A, FAR2, FBLN1, FBN1, FBN2, FDPS, FDX1, FEN1, FEZ2, FKBP4, FLT1, FMNL2, FNDC3B, FNTA, FOXO4, FOXP1, FRMD4A, FSTL1, FTH1, FTL, FUCA1, FURIN, FXYD3, GAA, GABARAPL1, GABRE, GADD45G, GADD45GIP1, GAPDH, GATA3, GCHFR, GCLM, GCM1, GCNT4, GCSH, GDE1, GDF15, GGCT, GINS2, GLDC, GLDN, GLG1, GMNN, GNA12, GNAS, GNB2, GNG12, GNS, GOLGA2, GOLGA4, GOLGB1, GOLPH3, GPAA1, GPC1, GPC3, GPR157, GPX3, GRHL1, GRINA, GRN, GSE1, GSTA3, GSTA4, GSTO1, GSTP1, GTSE1, GUK1, GULP1, H2AZ1, H2BC21, H3-3A, H4C3, HADH, HAGH, HAUS1, HAUS8, HBA1, HBA2, HBP1, HDLBP, HEBP2, HECTD1, HES1, HEXA, HEXB, HEXIM1, HINT1, HLA-E, HMCES, HMGA1, HMGB1, HMGB2, HMGN1, HMGN2, HMGN3, HMMR, HMOX1, HNRNPA0, HNRNPA1, HNRNPA1L3, HNRNPA2B1, HNRNPA3, HNRNPF, HNRNPH1, HNRNPU, HOOK2, HPF1, HPGD, HSBP1, HSBP1L1, HSD17B1, HSP90AB1, HSPA6, HSPA8, HSPB1, HSPB8, HSPD1, ID1, IDH2, IER2, IFI30, IFI6, IFRD1, IL6ST, INF2, INPPL1, INSIG1, INSL4, INTS6, IQGAP2, ISM2, ISYNA1, ITFG1, ITGA6, ITGAV, ITGB1, ITGB4, ITGB5, ITIH5, ITM2B, JPT1, JTB, JUN, JUNB, JUND, KANK1, KCNN4, KDELR2, KDM5B, KIAA0040, KIAA1217, KIF22, KIF23, KLF4, KLHDC2, KMO, KMT2C, KPNA2, KRAS, KRT10, KRT23, KRT7, KRT80, KTN1, LAMA5, LAMC1, LAMP1, LARGE2, LDHA, LEPROT, LGALS1, LGALS14, LGALS16, LGALS3, LGALS3BP, LGMN, LGR4, LGR5, LIG1, LITAF, LMNA, LRATD1, LRP1, LRP10, LRP2, LRP5, LRPAP1, LSM3, LSR, LTBP3, LYPD3, MAD2L1, MAF1, MAFF, MAGEA4, MAN1A2, MAOA, MAP1LC3B, MAP2K3, MAP7D1, MAST4, MBD3, MBNL2, MBNL3, MCL1, MCM3, MCM7, MCRIP2, MDFI, MDH1, MDK, MDM2, MEST, MGAT1, MICU2, MIS18A, MKI67, MLEC, MLLT1, MME, MMP14, MMP15, MMP24OS, MND1, MORC4, MPC2, MPZL1, MRPL11, MRPL4, MRPL51, MRPS34, MSI2, MSRB2, MSX2, MT-ATP6, MT-CO1, MT-CO2, MT-ND1, MT-ND2, MT-ND3, MT-ND4, MT-ND4L, MT-ND5, MT2A, MTCH1, MTHFD2, MTMR10, MUC15, MVP, MXD4, MYDGF, MYL12A, MYL12B, MYL6, MYLIP, MYOF, MYORG, N4BP2L2, NABP1, NACA, NCOA3, NCSTN, NDC80, NDFIP1, NDUFA3, NDUFAF8, NDUFS5, NECTIN3, NECTIN4, NEDD4L, NENF, NEU1, NF1, NFE2L2, NFE2L3, NFKBIA, NIBAN2, NME1, NME2, NOP53, NOTCH3, NPM1, NPTN, NR2F6, NRBF2, NREP, NRK, NRP1, NRP2, NSD3, NUCB2, NUDT1, NUDT15, NUDT4, NUF2, NUFIP2, NUPR1, NUSAP1, OLR1, OPN3, ORC6, ORMDL1, OS9, OVOL1, P2RY6, P3H1, P4HB, PAFAH1B2, PAFAH1B3, PAIP2, PAPOLA, PAQR7, PARK7, PBK, PBX1, PCBP1, PCBP2, PCLAF, PCMTD1, PCNA, PCOLCE2, PDCD4, PDE4DIP, PDIA3, PDLIM1, PDLIM2, PEBP1, PEG10, PEG3, PERP, PET100, PFDN5, PFN1, PGAM1, PGAP6, PGCKA1, PGF, PGLS, PGRMC2, PHGDH, PHLDA2, PHPT1, PIK3C2A, PIM3, PIP4P1, PISD, PKIB, PKM, PKP3, PLBD1, PLCG2, PLD3, PLK1, PLPP3, PLXNB1, PMAIP1, PNISR, PNPLA2, PNPLA8, PNRC1, POC1A, POLD2, POLR2L, PPIA, PPP1CB, PPP1R13L, PPP1R15A, PPP2CA, PRC1, PRDX2, PRDX3, PRDX5, PRELID1, PRG2, PRKCZ, PRP4K, PRRC2C, PRSS22, PRSS8, PSAP, PSMA2, PSMA6, PSMB3, PSMB5, PSMB6, PSMD3, PSMG1, PTBP1, PTDSS1, PTGES, PTGES2, PTMA, PTOV1, PTPN21, PTTG1, PTTG1IP, PXDC1, PYURF, QKI, QPRT, RAB11A, RAB11FIP4, RAB2A, RAB31, RAB5IF, RAB9A, RAC1, RACGAP1, RACK1, RAD51, RAD51C, RAI14, RAN, RAP1B, RAP2C, RAPGEF1, RASA1, RASSF3, RBM42, RBM47, RBMS1, RCN1, RCN2, RCOR1, RDH13, RDX, REEP3, RER1, REX1BD, RFC2, RFC3, RFC4, RHNO1, RHOB, RHOBTB1, RHOBTB3, RHOV, RIMKLB, RNASE1, RNASEK, RND3, RNF10, RNF128, RNF149, RNF187, RNMT, RP2, RPA1, RPA3, RPL10, RPL10A, RPL11, RPL13, RPL13A, RPL14, RPL15, RPL17, RPL18A, RPL19, RPL23A, RPL26, RPL29, RPL3, RPL35, RPL36AL, RPL37A, RPL38, RPL39, RPL4, RPL6, RPL7, RPL7A, RPL8, RPL9, RPLP0, RPS13, RPS14, RPS15, RPS18, RPS19, RPS2, RPS20, RPS21, RPS27A, RPS29, RPS3, RPS3A, RPS4X, RPS5, RPS6, RPS7, RPS9, RPSA, RRAGA, RRAS2, RRBP1, RRM1, RRM2, S100A10, S100A9, S100P, S1PR2, SAE1, SAR1A, SAT1, SBDS, SCAND1, SDF4, SEC11C, SEC22B, SEC61G, SEC62, SECISBP2L, SEL1L3, SELENOS, SEMA3B, SEMA3F, SEMA6A, SEMA6D, SEMA7A, SERINC1, SERINC2, SERP1, SERPINB2, SERPINB9, SERPINE1, SERPINF1, SERPINH1, SESN1, SF3B1, SGK1, SGO1, SH3GLB2, SH3YL1, SHMT1, SIAH1, SIAH2, SIGLEC6, SIL1, SLC12A9, SLC13A3, SLC13A4, SLC16A4, SLC19A1, SLC19A2, SLC19A3, SLC1A5, SLC20A1, SLC22A11, SLC25A1, SLC25A3, SLC25A5, SLC25A6, SLC26A2, SLC29A3, SLC2A1, SLC2A8, SLC38A1, SLC38A10, SLC38A2, SLC38A9, SLC39A7, SLC3A2, SLC40A1, SLC43A2, SLC49A4, SLC52A1, SLC52A2, SLC5A6, SLC67A1, SLC6A4, SLC75A1, SLC7A6, SLC9A1, SLK, SMARCA2, SMC2, SMC4, SMOC1, SNRNP25, SNRNP70, SNRPB, SNRPD1, SNRPD2, SNRPE, SNRPG, SNX27, SNX3, SOD3, SP6, SPAG9, SPC25, SPESP1, SPINT1, SPINT2, SPNS1, SPPL2A, SPPL2B, SPTSSA, SQSTM1, SRP14, SRRM2, SRSF2, SRSF3, SRSF5, SRSF6, SRSF8, SRSF9, ST3GAL4, STARD10, STK17A, STMN1, STOM, STS, STT3B, SUCO, SUMO2, SURF1, SURF4, SVEP1, SYNE2, SYNGR2, SYT7, TACC2, TACSTD2, TAGLN2, TANK, TAX1BP1, TBC1D17, TBL1X, TBX3, TCAF1, TCF25, TDRP, TEAD3, TENM3, TENT5A, TERF2IP, TFAP2A, TFAP2C, TFRC, TGM2, THSD7A, TIMP3, TINAGL1, TINCR, TK1, TLE4, TLK1, TM9SF2, TM9SF3, TMBIM1, TMED3, TMED7, TMEM106B, TMEM132A, TMEM140, TMEM150A, TMEM150C, TMEM165, TMEM259, TMEM263, TMEM265, TMEM33, TMEM37, TMEM40, TMT1A, TMUB1, TNKS2, TNPO1, TOLLIP, TOP1, TOP2A, TOR1AIP2, TOX4, TP53I11, TPI1, TPM4, TPPP3, TPRA1, TPST2, TPX2, TRAF4, TRAPPC5, TRIM33, TRIOBP, TRIR, TRMT112, TROAP, TSC22D1, TSPAN13, TSPAN9, TSPYL1, TTC3, TUBA1B, TUBA1C, TUBB, TUBB4B, TUBB6, TUBG1, TUSC2, TUSC3, TXN, TYMS, UBALD1, UBB, UBE2B, UBE2C, UBE2H, UBE2J1, UBE2M, UBE2T, UBXN6, UQCRFS1, UQCRH, USP14, USP25, USP53, UTRN, VAPA, VAV3, VCP, VDAC3, VGLL3, VPS51, VRK1, VSIR, VWA1, WASF2, WASHC1, WDR26, WIPI2, WLS, WSB1, XBP1, XRCC6, YAP1, YBX1, YEATS4, YIPF2, YIPF4, YPEL3, YPEL5, YWHAZ, YY1, ZBTB10, ZBTB44, ZFAND5, ZFAT, ZFX, ZNF292, ZNF428, ZNF451, ZWINT

Column: 42003_2023_4623_MOESM5_ESM.xlsx-Fetal_B_Cells-Gene
Caption: cell type against that gene’s average expression in all other cell types (Supplementary Data **2**)  Supplementary Data 2
Genes (549): ABCG1, ABHD17B, ACAP1, ADAM28, ADORA2A, ADPGK, AFF3, AFF4, AGO2, AGPAT5, AKAP17A, AKIRIN1, AKIRIN2, ALG13, ALOX5, AMN, ANKRD11, ANKRD37, ANKRD44, APOLD1, APPL1, ARF6, ARHGAP15, ARHGAP24, ARHGAP30, ARHGAP4, ARHGEF1, ARID1B, ARID4B, ARID5A, ARIH1, ARL4A, ARL4C, ARPP19, ARRDC2, ATP2A3, ATP2B1, BACH2, BAG1, BANK1, BANP, BCL11A, BCL2, BCL2L11, BCL7A, BEST1, BLK, BLNK, BORCS5, BPTF, BRAF, BTG2, BTK, C2orf69, C9orf72, CALHM6, CAMK1D, CAMK2D, CASP9, CBLB, CCDC107, CCDC191, CCDC50, CCDC85B, CCDC88C, CCR6, CCR7, CD19, CD1C, CD22, CD2AP, CD37, CD40, CD47, CD48, CD55, CD72, CD79A, CD79B, CDC42SE2, CDCA7L, CDK13, CDKN2D, CELF2, CENPM, CGGBP1, CHCHD10, CHD1, CHD2, CHLSN, CHMP1B, CHP1, CHPT1, CHRAC1, CHRNE, CKS2, CLK1, CLMB, CMPK1, CMTM7, CNFN, CNTRL, COL9A3, CSNK1D, CSRNP1, CXCR5, CXXC5, CYB561A3, CYB5R4, CYFIP2, CYLD, CYP2R1, CYTH1, CYTIP, DAPP1, DDX21, DDX27, DDX39A, DDX3X, DDX6, DENND3, DENND4A, DGKD, DMXL1, DNAJC10, DNAJC4, DNMBP, DUSP10, EBF1, EDEM1, EGR3, EHMT1, EIF1AY, EIF2AK3, EIF2S3, EIF4A3, EIF4B, ELF1, ELK4, ELL2, ELOVL5, EMD, EML4, EOLA2, EPB41, ERBIN, ERGIC1, ERO1B, ETV6, EVI2B, EXOSC6, FADS1, FADS3, FAM107B, FAM133B, FAM43A, FBXO11, FBXO34, FBXW11, FCER2, FCMR, FCRL1, FCRLA, FGD2, FMNL1, FNBP1, FNIP1, FOXP1, FYTTD1, G3BP1, G3BP2, GGA2, GNA13, GNB5, GNG2, GNG7, GPBP1, GPR132, GPR18, GPSM3, GRB2, GRK6, GSAP, GTF2E2, GTPBP1, H1-2, H2AC6, H2BC12, HES4, HGSNAT, HHEX, HIP1R, HLA-DOA, HLA-DOB, HNRNPA0, HNRNPUL1, HSH2D, HVCN1, ICAM3, ICOSLG, IDI1, IDS, IFRD1, IFT57, IGF2BP3, IGFBP4, IGFLR1, IKZF1, IL16, IL4R, INPP5D, IQSEC1, IRAG2, IRF2BPL, IRS2, ISCA1, ITPR1, ITSN2, JAK1, JARID2, JMJD1C, JMY, JOSD1, JUND, KDM2B, KDM4B, KDM6B, KLF3, KLHL24, KLHL5, KMT2E, KRT10, LAT2, LBR, LDAF1, LDLRAD4, LPIN1, LPXN, LTA4H, LY86, LY9, LYL1, LYN, LYSMD2, MAD1L1, MAF1, MALT1, MAN2B1, MANBA, MAP1LC3B, MAP3K1, MAP3K2, MAP4K1, MAP4K4, MAPK1IP1L, MARCHF6, MBNL1, MBP, MDM4, MED30, MEF2A, MEF2C, METTL21A, MIDEAS, MIMS1, MKNK2, MKRN1, MOB1A, MOB3A, MS4A1, MT-ND4L, MT-ND6, MTMR6, MTSS1, MYCBP2, MYO1G, N4BP2L1, N4BP3, NCOA3, NEIL1, NFATC1, NFKB1, NFKB2, NFKBID, NGLY1, NIBAN3, NIN, NIPA2, NOP56, NOP58, NR4A1, NR4A3, NRROS, NSD3, NSMCE3, NUAK2, NUP58, NXT1, OFD1, OGA, ORAI2, OSBPL10, P2RX5, P2RY10, P2RY8, PAN3, PARP14, PARP15, PARVG, PAX5, PCDH9, PCGF5, PCNX4, PCSK7, PDE3B, PDE4A, PDE4B, PDE7A, PGAP1, PGLS, PHF1, PHF20, PIK3CA, PIKFYVE, PILRB, PIM3, PIP5K1B, PLD4, PLEKHA2, PLEKHG1, PLPP5, PMEPA1, PNOC, PNPLA8, POLB, POLM, POLR2J3, POLR3E, POU2AF1, POU2F2, PPM1B, PPM1K, PPP1CC, PPP1R14A, PPP1R2, PPP2CA, PPP3CA, PPP4R3A, PRDM2, PRKAR1A, PRKCB, PRKD2, PRKD3, PRMT9, PRNP, PRR7, PRRC2C, PTGER4, PTPN1, PTPN6, PWWP2B, QSOX2, R3HDM4, RAB21, RAB30, RALGAPA1, RALGPS2, RANBP2, RAP2C, RARA, RASGEF1B, RASGRP1, RASGRP2, RASGRP3, RASSF2, RASSF5, RB1, RBM17, RBM23, RBM38, RBM6, RCN2, RCSD1, REL, RELB, REPIN1, RGS19, RHBDF2, RHOG, RHOH, RILPL2, RIPOR2, RNASEH2B, RNASET2, RNF138, RNF139, RNF144B, RNF145, RNF41, RNGTT, RNMT, ROCK1, RPGR, RRAGC, RRAS2, RRM2B, RUBCN, RUBCNL, RUNX3, S1PR4, SAFB2, SASH3, SATB1, SC5D, SCAND1, SEMA7A, SEPTIN1, SESN3, SF1, SF3A2, SH2B3, SIAH2, SIDT1, SINHCAF, SIPA1, SIPA1L1, SIPA1L3, SIT1, SKAP2, SKIL, SLC25A19, SLC25A33, SLC2A3, SLC38A1, SLC39A3, SLCO4A1, SMAD3, SMAD7, SMAP2, SMCHD1, SMG1, SMIM14, SNN, SNX29, SNX9, SP140, SPAG9, SPIB, SPOCK2, SPRING1, SRSF6, SRSF8, SS18L2, SSH2, ST6GAL1, STAP1, STAT6, STK17B, STK4, STRBP, STX5, SULF2, SWAP70, SYAP1, SYNGR2, SYTL1, TACC3, TAF1D, TAMALIN, TAOK3, TAPBP, TBC1D1, TBC1D10C, TCL1A, TCOF1, TENT5C, TERF2IP, TGIF1, TGIF2, TIPARP, TLE1, TMC6, TMC8, TMEM123, TMEM154, TMEM156, TMEM165, TMEM243, TMUB1, TNFRSF13C, TNFRSF14, TNFRSF21, TNIP1, TNRC6B, TOB2, TPD52, TRA2A, TRABD, TRAF3, TRAF4, TRAF5, TRIM13, TRIM22, TRIM38, TSPAN13, TSPYL1, TSTD1, TTC3, TTC7A, TUBB6, TUT4, UBA6, UBALD2, UBE2B, UBE2D1, UBE2E2, UBE2G1, UBE3A, USF2, USP12, USP15, USP34, USP36, USP8, VASP, VHL, VPREB3, VPS37B, VPS51, WASHC4, WDFY2, WDR74, WHAMM, WNT10A, WTAP, YBX3, YPEL5, YTHDC1, ZBTB1, ZBTB35, ZCCHC7, ZHX2, ZMYM2, ZNF10, ZNF141, ZNF165, ZNF431, ZNF791, ZPR1

Column: 42003_2023_4623_MOESM5_ESM.xlsx-Fetal_CD14_Monocytes-Gene
Caption: cell type against that gene’s average expression in all other cell types (Supplementary Data **2**)  Supplementary Data 2
Genes (735): ABCA1, ACAA1, ACER3, ACOT9, ACSL1, ACSL3, ACSL4, ACTR2, ADA2, ADAM17, ADAM8, ADGRE2, ADISSP, ADORA2A, AGFG1, AGO2, AGTPBP1, AGTRAP, AHR, AKIRIN1, AKIRIN2, ALDH1A1, ALDH2, ALDOA, ALOX5, AMPD2, ANKRD28, ANPEP, AOAH, AP1G1, AP1S2, APLP2, APOBEC3A, AQP9, ARF5, ARF6, ARFGAP3, ARHGAP26, ARHGAP30, ARHGEF2, ARHGEF40, ARID5A, ARL5B, ARL8B, ARMH1, ARRB2, ASAP1, ASGR1, ASGR2, ASPH, ATG16L2, ATG3, ATOSB, ATP13A3, ATP1A1, ATP1B3, ATP2B1, ATP6V0C, ATP6V0D1, ATXN1, B3GNT5, B4GALT5, BACH1, BAZ1A, BCL10, BCL2A1, BCL3, BCL7B, BEST1, BHLHE40, BID, BIRC2, BLOC1S2, BNIP2, BRI3, BST1, C19orf38, C1orf162, C3AR1, C5AR1, C9orf72, CALHM6, CAMK1, CAPN2, CAPNS1, CARD16, CARD19, CARD8, CARS2, CASP1, CAST, CCDC88A, CCNH, CCR1, CCRL2, CD300C, CD300E, CD300LF, CD302, CD37, CD4, CD53, CD55, CD58, CD86, CD93, CDA, CDC42EP3, CDKN1A, CEBPB, CFD, CFLAR, CFP, CHCHD10, CHD1, CHIC2, CHMP1B, CHMP4B, CHP1, CHRNE, CHST11, CHST15, CHST7, CHSY1, CIMAP1B, CKAP4, CKLF, CLEC12A, CLEC4A, CLEC4D, CLEC4E, CLEC7A, CMTM7, CNPY3, CORO1C, COXFA4L3, CPD, CPEB4, CPPED1, CREG1, CRK, CRTAP, CSF3R, CSGALNACT2, CSNK1A1, CSRNP1, CSTA, CTNNB1, CTSH, CTSZ, CUX1, CXCL1, CXCL16, CYB5D1, CYB5R4, CYBB, CYP27A1, CYRIA, CYTH1, DAZAP2, DDX21, DDX3X, DDX60L, DEDD2, DENND10, DENND5A, DGAT2, DIAPH1, DMXL2, DNAAF1, DNAJC3, DNAJC4, DNTTIP2, DOCK2, DOCK8, DOK3, DOT1L, DPEP2, DPYD, DPYSL2, DRAM1, DSE, DUSP18, DUSP6, EAF1, ECE1, EDEM1, EFHD2, EHBP1L1, EHD1, EHD4, EIF1B, EIF2S3, EIF4A3, EIF4E, ELF1, ELK3, ELL2, EMD, EMILIN2, EREG, ERGIC1, ERN1, ETF1, ETS2, ETV3, ETV6, EVI2A, EVI2B, FAAP20, FAM107B, FAM50A, FBP1, FCAR, FCN1, FEM1C, FERMT3, FES, FGD2, FGD4, FGL2, FGR, FKBP2, FLNA, FMNL1, FNIP1, FNIP2, FOSL1, FOSL2, FOXO3, FPR1, FPR2, FYB1, G6PD, GAPT, GCA, GCH1, GK, GLIPR1, GLS, GLTP, GMFB, GNA13, GNA15, GNAI2, GNAI3, GNAQ, GNB1, GNB2, GNS, GPAT3, GPCPD1, GPR132, GPR35, GPR84, GPSM3, GRAMD1A, GRB2, GRINA, GRK6, GSAP, H1-10, H1-2, HACD4, HAPSTR1, HAVCR2, HBEGF, HCAR2, HCK, HCLS1, HECA, HES4, HIF1A, HK2, HK3, HMOX1, HPCAL1, HPSE, HSD17B11, ICAM1, ICAM3, IFI27L2, IFNAR2, IFNGR1, IFNGR2, IGFLR1, IL10RA, IL13RA1, IL1A, IL1RAP, IL3RA, IL6R, IMPDH1, INPP1, IPMK, IPO7, IQGAP1, IRAK1, IRAK2, IRAK3, IRF2BPL, IRS2, ITGA5, ITGAM, ITGAV, ITGAX, ITPRIP, IVNS1ABP, JAK1, JAML, JARID2, JMJD1C, JOSD1, JUND, KCTD20, KDM6B, KDM7A, KIF5B, KLF4, KMO, KPNA4, KRT10, KYNU, LACTB, LAMB3, LAMTOR3, LAMTOR4, LAT2, LCP2, LDLR, LENG8, LFNG, LGALS2, LILRA1, LILRA2, LILRA5, LILRA6, LILRB1, LILRB2, LILRB3, LIMS1, LMNB1, LPCAT1, LPXN, LRG1, LRRC25, LRRFIP2, LRRK2, LST1, LTA4H, LY86, LY96, LYN, MAFB, MAFF, MAFG, MALT1, MAN2B1, MAP1LC3B, MAP1S, MAP2K1, MAP2K3, MAP3K2, MAP3K20, MAP3K8, MAP4K4, MAPK1, MAPK1IP1L, MAPK6, MAPK7, MAPKAPK2, MAPKAPK3, MARCKS, MARCKSL1, MAT2A, MBNL1, MBOAT7, MBP, MCEMP1, MCOLN1, MCTP1, MCUB, MDM2, MECP2, MEF2D, METRNL, METTL9, MFSD1, MGAT1, MGST1, MIDN, MMP24OS, MNDA, MOB1A, MOB3A, MPEG1, MS4A7, MSN, MSRA, MT-ND4L, MTHFD2, MTMR11, MTMR14, MTPN, MX2, MXD1, MYD88, MYO1F, MYO1G, MYO9B, NAAA, NAB1, NABP1, NADK, NAF1, NAIP, NAMPT, NAPRT, NBN, NBPF19, NCKAP1L, NDEL1, NDRG1, NFAM1, NFAT5, NFIL3, NFKB1, NFKB2, NFKBIE, NICOL1, NINJ1, NLRP3, NOD2, NOTCH2, NR4A3, NRG1, NRGN, NRIP1, NRIP3, NSMAF, NUMB, NUP214, NUP58, NUP98, NUS1, OGFR, OGFRL1, OLR1, OSBPL8, OSCAR, OTUD1, OXSR1, PAG1, PAK2, PARVG, PCBP1, PDE4A, PDE4B, PDXK, PEDS1, PELI1, PET100, PFKFB3, PGD, PGLS, PHF20L1, PHLDA1, PICALM, PIK3AP1, PIK3R5, PILRA, PIM3, PITPNA, PLBD1, PLCXD1, PLEC, PLEKHB2, PLEKHF2, PLEKHO2, PLK3, PLSCR1, PLXDC2, PLXNC1, PNP, PNPLA2, PNPLA8, PNRC1, POLE4, POU2F2, PPIF, PPP1R15B, PPP2CA, PRAM1, PRKAG2, PRKCB, PRMT2IP, PRNP, PROK2, PSEN1, PTEN, PTGER2, PTGS2, PTPN1, PTPN12, PTPN6, PTX3, PURB, PYCARD, QKI, QPCT, RAB10, RAB20, RAB21, RAB31, RAB32, RAB8B, RABGEF1, RANBP2, RAP2B, RARA, RASGEF1B, RASSF2, RASSF3, RASSF5, RBM47, RBP7, REL, RELB, RELT, RETN, REX1BD, RFLNB, RGS18, RHEB, RHOG, RILPL2, RIN3, RIOK3, RIPK2, RIT1, RNASE2, RNASE6, RNASET2, RNF130, RNF144B, RNF145, RNF149, RNF19B, ROCK1, RP2, RRP12, RTN4, RUNX1, RXRA, RYBP, S100A12, S100A8, S100A9, SAMHD1, SAMSN1, SAT2, SCAND1, SCO2, SCPEP1, SEC24A, SEMA6B, SERPINA1, SERPINB1, SERPINB2, SERPINB8, SESN2, SESTD1, SGMS2, SH2B3, SH3BP2, SH3BP5, SH3KBP1, SH3TC1, SHKBP1, SHOC2, SIGLEC14, SIGLEC9, SIPA1L1, SIRPA, SIRPB1, SKAP2, SKIL, SLC11A1, SLC15A3, SLC16A3, SLC25A33, SLC2A3, SLC2A6, SLC31A2, SLC35E4, SLC36A4, SLC43A2, SLC66A3, SLC6A6, SLC7A5, SLC7A7, SLCO3A1, SMAP2, SMCO4, SMIM3, SNAI1, SNN, SNX10, SNX9, SORL1, SP3, SPAG9, SPATA13, SPHK1, SPI1, SPPL2A, SQOR, SRC, SRSF5, ST3GAL1, STARD4, STK10, STK17B, STK24, STK38L, STK40, STX11, STXBP2, SULF2, SULT1A1, SUSD6, SYAP1, SYN1, SYNJ2, TAB2, TAF13, TANK, TBC1D7, TBXAS1, TCIRG1, TES, TESC, TET2, TGFB1, TGIF1, THAP2, THBD, THBS1, THEMIS2, TICAM1, TKT, TLE3, TLE4, TLNRD1, TLR2, TLR4, TM9SF3, TMCC3, TMED5, TMEM107, TMEM123, TMEM127, TMEM154, TMEM165, TMEM170B, TMEM41B, TMEM71, TNFAIP2, TNFAIP6, TNFRSF10B, TNFRSF12A, TNFRSF1A, TNFRSF1B, TNFSF13, TNFSF13B, TNFSF14, TNFSF8, TNIP1, TOM1, TOP1, TOR4A, TP53INP2, TPD52L2, TPP1, TRA2A, TRABD, TRAF1, TRAF3, TRAPPC5, TREM1, TRIB1, TUT7, TYMP, UBALD2, UBAP1, UBE2D1, UBE2J1, UBE2R2, UBR4, UBXN11, UPP1, UQCRFS1, USP12, USP15, USP3, VAPA, VASP, VCAN, VDR, VEGFA, VMA21, VMP1, VNN2, WAS, WDR26, WTAP, YBX3, YTHDF3, YWHAG, ZBTB43, ZBTB7A, ZC3H12A, ZDHHC20, ZEB2, ZFAND5, ZFC3H1, ZFYVE16, ZMIZ1, ZNF267, ZNF385A, ZNF467, ZNF511, ZNF800, ZSWIM6, ZYX

Column: 42003_2023_4623_MOESM5_ESM.xlsx-Fetal_CD8_Activated_T_Cells-Gene
Caption: cell type against that gene’s average expression in all other cell types (Supplementary Data **2**)  Supplementary Data 2
Genes (891): AAK1, ABCB1, ABHD15, ABHD17A, ABHD17B, ABI3, ABLIM1, ACAP1, ACAP2, ACTN4, ACTR2, ADA, ADAM8, ADAR, ADCY7, ADD1, ADD3, ADGRG1, ADIPOR2, ADRB2, ADSS2, AGO2, AGPAT4, AKAP13, AKAP17A, AKIRIN1, AKIRIN2, AKNA, ALG13, ALKBH5, AMD1, ANKRD11, ANKRD28, ANKRD44, ANTKMT, ANXA11, ANXA2R, AOAH, APBB1IP, APMAP, APOBEC3G, APOL6, ARAP2, ARF5, ARF6, ARFGAP2, ARHGAP15, ARHGAP26, ARHGAP30, ARHGAP4, ARHGAP45, ARHGAP9, ARHGEF1, ARHGEF3, ARID1B, ARID4B, ARID5A, ARIH1, ARIH2, ARL4C, ARL5A, ARPC5L, ARRB2, ARRDC2, ASL, ATAD3B, ATF7IP, ATG12, ATG2A, ATG4D, ATM, ATP2B1, ATP6V0C, ATP8A1, ATRX, ATXN7, AUTS2, AXIN1, B3GNT2, B3GNT7, BAG1, BAK1, BANP, BAZ1A, BBLN, BCL11B, BCL7B, BCL9L, BEST1, BHLHE40, BIN1, BIN2, BIRC2, BLOC1S4, BNIP2, BOLA2, BOLA2B, BRAF, BRD2, BRD7, BTG2, BTN3A2, BZW1, C16orf54, C1orf174, C1orf21, C6orf62, C9orf78, CAPN2, CARD11, CARD8, CASP3, CASP8, CBFB, CBLB, CBX6, CCDC107, CCDC12, CCDC28B, CCDC69, CCDC85B, CCDC88B, CCDC88C, CCND2, CCND3, CCNH, CCNT1, CCSER2, CCZ1, CD160, CD164, CD244, CD247, CD300A, CD37, CD38, CD47, CD53, CD55, CD96, CDC42EP3, CDC42SE2, CDK11A, CDK13, CDK17, CDK2AP2, CDKN1B, CDKN2D, CDV3, CEBPB, CELF2, CEMIP2, CEP78, CFLAR, CHD1, CHIC2, CHKA, CHMP1B, CHMP4A, CHP1, CHST12, CHST2, CISD2, CISD3, CLK1, CLTB, CMC2, CMPK1, CMTM3, CMTR2, CNOT2, CNOT6L, CORO7, CPD, CRELD2, CRIPT, CRY1, CRYBG1, CSK, CSNK1D, CSNK1G2, CSRNP1, CTBP2, CTDP1, CTPS1, CUL3, CYC1, CYFIP2, CYLD, CYP51A1, CYRIB, CYTH1, CYTIP, DAZAP2, DBF4, DCK, DCXR, DDX24, DDX39A, DDX3X, DDX6, DEF6, DENND1C, DENND2D, DENND3, DENND4A, DERL1, DGKD, DGKZ, DHRS3, DHRS7, DHX36, DIAPH1, DIP2A, DNAJB11, DNAJB6, DNAJC1, DNAJC3, DNTTIP2, DOCK8, DOK2, DPP9, DR1, DUSP10, DYNC1H1, EBP, EFHD2, EHMT1, EIF3A, EIF3B, EIF4A3, EIF5, ELF1, ELL2, ELOVL5, EMB, EMC10, EMD, EML4, ENC1, ENSA, EP300, EPB41, EPC1, ERBIN, ERN1, ERO1B, ERVK3-1, ETNK1, ETS1, EVI2A, EVL, EXOSC6, FAM107B, FAM133B, FAM177A1, FAM43A, FAM50A, FASLG, FBXL3, FBXO34, FBXW2, FCMR, FCRL6, FERMT3, FGFBP2, FGFR1OP2, FGR, FHL3, FKBP11, FLI1, FMNL1, FNBP1, FNBP4, FNIP1, FOSL2, FOXN3, FOXO3, FOXP1, FRYL, FYB1, FYN, G3BP1, G3BP2, G6PD, GALNT3, GCH1, GFOD1, GGA2, GIMAP7, GK5, GLCCI1, GLS, GLTP, GLUD1, GNA13, GNG2, GNGT2, GNPTAB, GPATCH8, GPBP1, GPCPD1, GPR65, GPSM3, GRK2, GRK6, GSAP, GTF3C1, GTPBP1, GZMM, H1-10, H2AX, HAVCR2, HCLS1, HECA, HECTD1, HELZ, HELZ2, HERPUD2, HES4, HES6, HEXIM1, HGSNAT, HHEX, HIPK1, HIPK2, HLA-F, HNRNPA0, HNRNPL, HNRNPUL1, HOPX, HSH2D, HSPA9, HSPH1, HYCC2, ICAM2, ICAM3, IDI1, IDS, IFI27L2, IFNGR1, IFRD1, IGF2R, IGFLR1, IKZF1, IKZF3, IL10RA, IL12RB1, IL16, IL18RAP, IL21R, IL27RA, ILKAP, IMP3, INPP4A, INPP5D, INPP5K, INTS6, IP6K1, IQGAP1, IQGAP2, IRAG2, IRF2BPL, IRF9, IRS2, ISCA1, ISG20L2, ITCH, ITGA4, ITGAL, ITGAM, ITGAX, ITGB7, ITK, ITPRIP, ITSN2, IVNS1ABP, JADE1, JADE2, JAK1, JARID2, JAZF1, JMJD1C, JMJD6, JOSD1, JUND, KANSL1, KAT6A, KAT6B, KCNAB2, KCTD10, KDM2A, KDM2B, KDM5A, KDM6B, KIF5B, KIR2DL1, KIR2DL3, KLF13, KLF3, KLHDC4, KLHL24, KLRC1, KLRC3, KLRF1, KMT2E, KRT10, KRT81, KRT86, LAGE3, LAIR2, LAMP1, LASP1, LAT, LAT2, LAX1, LBH, LBR, LMNB1, LNPEP, LPCAT1, LPIN1, LPXN, LSM14A, LUZP1, LYAR, LYN, MACF1, MAD1L1, MAF1, MAFF, MAP1LC3A, MAP1LC3B, MAP2K3, MAP2K7, MAP3K8, MAP7D1, MAPK1, MAPK1IP1L, MAPRE2, MARCHF3, MARCHF6, MARK3, MAT2A, MATK, MAZ, MBNL1, MBP, MCTP2, MDM4, MECP2, MEF2D, METRNL, METTL15, METTL9, MEX3C, MFNG, MGAT1, MGAT2, MGAT4A, MGRN1, MIB2, MIDEAS, MIDN, MKRN1, MLC1, MLLT6, MMP23B, MOAP1, MOB1A, MOB3A, MRPL41, MSL2, MSN, MTDH, MTF2, MTHFD2, MVD, MXD4, MYBL1, MYH9, MYLIP, MYO1F, MYO1G, MYOM2, N4BP1, N4BP2L1, N4BP2L2, NARF, NCALD, NCK1, NCKAP1L, NCOR1, NCR1, NCR3, NDUFAF8, NFATC2, NFATC2IP, NFKB1, NFKB2, NFKBIB, NHERF1, NKTR, NOP56, NR4A3, NSMCE3, NT5C, NUDT16L1, NUP210, NUP98, NXT1, ODF2L, OFD1, OGA, OGT, ORAI1, ORAI2, OSBPL8, OSTF1, OTULIN, OTULINL, P2RY8, PAFAH1B1, PAIP2, PAK2, PAN3, PARP8, PAXX, PCBP1, PCNX4, PCSK7, PDCD2, PDE3B, PDE4A, PDE4B, PDE4D, PDE7A, PDGFD, PDK3, PER1, PER2, PHF1, PHF20, PHF20L1, PIGX, PIK3AP1, PIK3IP1, PIK3R1, PILRB, PIM1, PIP4K2A, PITHD1, PITPNC1, PKN1, PLCG2, PLEKHA2, PLEKHA3, PLEKHF1, PLEKHO1, PMAIP1, PNKP, PNRC1, POLG, POLR2A, POLR2B, POLR2J3, POLR2K, POLR3E, PPM1A, PPM1B, PPM1K, PPP1CC, PPP1R12A, PPP1R16B, PPP1R18, PPP1R2, PPP2CA, PPP2R5A, PPP2R5C, PPP3CA, PPP3CC, PPP3R1, PRDM2, PREX1, PRKAA1, PRKACB, PRKAR1A, PRKAR2A, PRKCB, PRKCH, PRKD3, PRKX, PRPF38B, PRR5, PRR7, PRRC2C, PRSS23, PRXL2C, PSD4, PSME4, PSPC1, PSTPIP1, PTGDR, PTGER2, PTGER4, PTPN12, PTPN18, PTPN2, PTPN22, PTPN4, PTPN7, PTPRA, PYHIN1, RAB27A, RAB29, RAB5IF, RAB8B, RABGAP1L, RABGEF1, RABIF, RAD9A, RALGAPA1, RALGDS, RALY, RAMP1, RANBP2, RAP2B, RAP2C, RARA, RASA2, RASA3, RASAL3, RASGRP2, RASSF1, RASSF5, RBL2, RBM14, RBM25, RBM38, RBM4, RC3H1, RCN2, REL, RELA, RELB, RESF1, REX1BD, RFTN1, RFX1, RGL4, RHBDF2, RHOF, RHOG, RHOH, RICTOR, RIN3, RIPOR2, RMND5A, RNF10, RNF11, RNF113A, RNF115, RNF125, RNF126, RNF138, RNF139, RNF145, RNF149, RNF166, RNF168, RNF187, RNF19A, RNF213, RNF44, RNPEPL1, RNPS1, ROCK1, RORA, RPA1, RPF1, RRAS2, RSRP1, RUNX3, S1PR4, S1PR5, SACM1L, SAFB2, SAMD3, SAMD9, SAMSN1, SASH3, SATB1, SCAF11, SCAF4, SCAND1, SCLT1, SCML4, SDF4, SELENOK, SELPLG, SEMA4D, SEPHS2, SEPTIN1, SEPTIN9, SERTAD1, SETX, SF1, SH2D1B, SH2D2A, SH3GLB1, SH3KBP1, SHFL, SIGIRR, SIK3, SIKE1, SINHCAF, SIPA1, SIRT2, SIRT7, SKAP1, SKI, SKIL, SLA2, SLC15A4, SLC16A3, SLC20A1, SLC25A33, SLC2A3, SLC35E1, SLC38A1, SLC38A2, SLC71A1, SLC7A5, SLTM, SMAD7, SMAP2, SMARCA5, SMCHD1, SMG1, SNRK, SORL1, SP140, SP3, SPATA13, SPATA2L, SPN, SPOCK2, SPON2, SPPL2A, SRP19, SRPK2, SRRM2, SRSF5, SRSF6, SS18L2, SSBP4, SSH2, ST3GAL5, ST6GALNAC6, STARD3NL, STARD7, STAT4, STAT6, STK10, STK17B, STK38, STK4, STRAP, STT3B, STUB1, STX11, STX8, SUN2, SUSD6, SYAP1, SYNE1, SYNE2, SYNGR1, SYTL1, SYTL3, TAMALIN, TAOK3, TAPBP, TBC1D10C, TBCC, TBX21, TCF25, TCF7, TCIRG1, TENT4B, TENT5C, TERF1, TERF2IP, TES, TFDP2, TGFB1, TGFBR3, TIGIT, TINF2, TIPARP, TLE1, TLE4, TLN1, TLNRD1, TMC6, TMC8, TMEM120B, TMEM160, TMEM165, TMEM183A, TMEM184B, TMEM248, TMEM263, TMEM71, TMIGD2, TMX4, TNFRSF14, TNFRSF1B, TNFSF14, TNIP1, TNRC6B, TOB2, TPP2, TPST2, TRA2A, TRABD, TRAF3IP3, TRIM22, TSEN54, TSPAN32, TSPYL1, TSPYL2, TSTD1, TTC14, TTC19, TTC38, TUSC2, TXK, UAP1, UBALD2, UBE2B, UBE2E3, UBE2F, UBE2G1, UBE2J1, UBE2Q2, UBE2S, UHMK1, UNC13D, UPP1, UQCRFS1, USP11, USP15, USP36, UTRN, VAMP2, VAPA, VASP, VCP, VOPP1, VPS26C, VPS37B, WAC, WAS, WHAMM, WIPF1, WTAP, YAF2, YES1, YPEL1, YPEL5, YTHDC1, YY1, ZAP70, ZBP1, ZBTB1, ZBTB16, ZBTB35, ZBTB4, ZBTB7A, ZC3H12A, ZEB2, ZFAND5, ZNF207, ZNF276, ZNF394, ZNF428, ZNF600, ZNF655, ZNF791, ZNF800
